Paper: PMC13777798
Gene lists read by software from the paper's tables and supplementary files (Rummagene). Names were converted to human gene symbols, whatever the organism studied; row order is not kept.

Column: 43856_2026_1829_MOESM5_ESM.pdf-5-β-catenin; 43856_2026_1829_MOESM5_ESM.pdf-6-β-catenin; 43856_2026_1829_MOESM5_ESM.pdf-7-β-catenin
Genes (5): HSPA1A, GAPDH, BAX, BCL2, HSF1
